Source: Rummagene, which extracts columns of genes from supplementary tables. Genes are given as human symbols even where the study used another organism, and not in the table's order.

Genes (2311): A1BG, A2M, A2ML1, AAK1, AAMDC, AAMP, AARS1, ABCA1, ABCA8, ABCC3, ABCE1, ABCF1, ABHD14B, ABI2, ABI3, ABI3BP, ABR, ABRAXAS2, ACADVL, ACAN, ACBD3, ACE, ACIN1, ACLY, ACO1, ACP1, ACP3, ACSL1, ACTBL2, ACTN1, ACTN4, ACTR10, ACTR1B, ACTR2, ACTR3, ADAM10, ADAM15, ADAM17, ADAMDEC1, ADAMTS1, ADAMTS12, ADAMTS13, ADAMTS2, ADAMTS7, ADAMTSL2, ADAMTSL4, ADD1, ADD3, ADGRE5, ADGRF5, ADGRG6, ADH5, ADIPOQ, ADRM1, AEBP1, AFM, AGA, AGRN, AGT, AHCY, AHCYL1, AHNAK, AHSA1, AHSG, AIDA, AK1, AK2, AKAP12, AKAP13, AKR1A1, AKR1B1, AKR1B10, AKR7A2, AKT1, AKT1S1, AKT2, ALAD, ALB, ALCAM, ALDH16A1, ALDH1A1, ALDH1A3, ALDH2, ALDH3A1, ALDH3B1, ALDH7A1, ALDH9A1, ALDOA, ALDOC, ALOX12B, ALOX15, ALOX5, ALOX5AP, ALOXE3, ALPL, AMBP, AMPD2, ANGPT2, ANGPTL2, ANGPTL3, ANKFY1, ANKRD13A, ANKRD44, ANO6, ANP32B, ANP32E, ANPEP, ANTXR1, ANTXR2, ANXA1, ANXA11, ANXA3, ANXA4, ANXA5, ANXA6, ANXA7, AOC3, AOX1, AP1M1, AP2A1, AP2A2, AP2B1, AP2M1, AP3D1, AP3M1, AP3S1, APBB1IP, APCS, APEH, API5, APLP1, APLP2, APMAP, APOA1, APOA2, APOA4, APOB, APOBR, APOC1, APOC2, APOC3, APOC4, APOD, APOE, APOF, APOH, APOL1, APOM, APP, APPL1, APRT, AQP1, ARAP1, ARCN1, ARF4, ARF5, ARF6, ARFGAP1, ARFIP1, ARG1, ARHGAP1, ARHGAP18, ARHGAP25, ARHGAP30, ARHGAP4, ARHGAP45, ARHGDIA, ARHGDIB, ARHGEF1, ARHGEF10, ARHGEF2, ARIH1, ARIH2, ARMH4, ARPC1B, ARPC2, ARPC3, ARPC4, ARPC5, ARPIN, ARRB1, ARRDC1, ART3, ASAH1, ASCC3, ASGR2, ASPH, ASPN, ASS1, ATF6B, ATG3, ATG7, ATIC, ATL3, ATP1A1, ATP1A4, ATP1B1, ATP1B3, ATP2B1, ATP5F1A, ATP5F1B, ATP6AP1, ATP6AP2, ATP6V1A, ATP6V1B2, ATP6V1E1, ATP6V1G1, ATP6V1H, ATRN, ATXN3, AXL, AZGP1, AZU1, B2M, B3GAT3, B3GNT2, B3GNT7, B3GNT8, B4GALNT4, B4GALT1, B4GAT1, BABAM1, BABAM2, BAD, BAG6, BAIAP2, BANF1, BASP1, BAX, BCAM, BCAP31, BCAT1, BCHE, BCLAF1, BCR, BDH2, BGN, BID, BIN2, BIRC6, BLMH, BLOC1S3, BLVRA, BLVRB, BMP1, BMP2K, BMP3, BPI, BPIFA1, BPIFB1, BPIFB4, BRCC3, BSDC1, BSG, BST1, BST2, BTD, BTF3, BTF3L4, BZW1, BZW2, C1QA, C1QB, C1QBP, C1QC, C1QTNF1, C1QTNF3, C1R, C1RL, C1S, C1orf56, C2, C3, C4A, C4BPA, C4BPB, C5, C5AR1, C6, C7, C8A, C8B, C8G, C9, CA1, CA12, CA2, CA9, CAB39, CACNA2D1, CAD, CADM1, CALB2, CALCOCO1, CALD1, CALML3, CALML5, CALR, CALU, CAMK2D, CAMK4, CAMP, CAND1, CAND2, CANX, CAPG, CAPN1, CAPN2, CAPNS2, CAPRIN1, CAPZA2, CAPZB, CARHSP1, CASP14, CAST, CAT, CAV1, CAVIN1, CAVIN2, CBLN1, CBR1, CBX1, CBX5, CC2D1A, CCAR1, CCAR2, CCDC197, CCDC43, CCDC6, CCDC80, CCDC9, CCDC91, CCL14, CCT2, CCT3, CCT4, CCT5, CCT6A, CCT6B, CCT7, CCT8, CD109, CD14, CD151, CD163, CD200, CD248, CD276, CD2BP2, CD36, CD38, CD44, CD47, CD58, CD59, CD5L, CD63, CD74, CD81, CD82, CD84, CD9, CD99, CD99L2, CDAN1, CDC16, CDC23, CDC37, CDC42, CDC42EP1, CDC42EP4, CDC5L, CDH1, CDH11, CDH13, CDH2, CDH24, CDH3, CDH5, CDH6, CDH8, CDHR5, CDK5RAP3, CDON, CDSN, CEMIP, CEP350, CERT1, CETP, CFB, CFD, CFDP1, CFH, CFHR1, CFHR2, CFHR3, CFHR5, CFI, CFP, CGREF1, CHD4, CHGA, CHGB, CHI3L1, CHIT1, CHL1, CHMP2A, CHMP2B, CHMP3, CHMP4A, CHMP5, CHMP6, CHST10, CHST11, CHST14, CHST15, CHST3, CIAO1, CIAO2A, CIAPIN1, CILP, CILP2, CISD3, CKAP4, CKM, CLDN1, CLEC11A, CLEC3B, CLIC1, CLIC3, CLIC4, CLIC5, CLINT1, CLIP1, CLNS1A, CLPX, CLSTN1, CLTA, CLTB, CLTC, CLU, CMBL, CMPK1, CNDP1, CNDP2, CNN2, CNN3, CNOT12, CNP, CNPY2, CNTFR, CNTN1, COBLL1, COL11A1, COL12A1, COL14A1, COL15A1, COL18A1, COL1A1, COL1A2, COL3A1, COL4A2, COL5A1, COL5A2, COL5A3, COL6A1, COL6A2, COL6A3, COL7A1, COLEC10, COLEC11, COLEC12, COMP, COMT, COPA, COPB1, COPB2, COPE, COPG1, COPG2, COPRS, COPS2, COPS3, COPS4, COPS5, COPS6, COPS7A, COPS7B, COPS8, COPZ1, COPZ2, CORO1A, CORO1B, CORO1C, CORO7, COTL1, CP, CPA4, CPB2, CPE, CPN1, CPN2, CPNE1, CPNE2, CPNE3, CPQ, CPSF6, CPVL, CPXM1, CPXM2, CRABP2, CRB2, CRIP1, CRIP2, CRISP3, CRK, CRLF3, CRNN, CRP, CRTAC1, CRTAP, CRYAB, CRYZ, CSDE1, CSE1L, CSF1, CSF1R, CSK, CSPG4, CSRP1, CST3, CST4, CST6, CSTA, CSTB, CTBS, CTDP1, CTHRC1, CTNNA1, CTNNB1, CTNND1, CTSA, CTSB, CTSC, CTSD, CTSF, CTSG, CTSH, CTSL, CTSS, CTSV, CTSZ, CTTN, CUL2, CUL3, CUL4A, CUL7, CUTA, CXADR, CYB5R2, CYB5R3, CYBA, CYBB, CYBRD1, CYFIP1, CYSTM1, CZIB, DAB2, DAG1, DARS1, DBH, DBN1, DBNL, DCD, DCN, DCTN1, DCTN2, DCTN3, DCTN4, DCXR, DDAH2, DDB1, DDOST, DDX1, DDX17, DDX39B, DDX42, DDX46, DEK, DENND4C, DERA, DES, DIAPH1, DICER1, DKK3, DLK1, DLST, DMBT1, DMKN, DMRT2, DNAAF1, DNAJA1, DNAJA2, DNAJB2, DNAJC21, DNM1L, DNPEP, DOCK11, DOCK2, DOK2, DPP3, DPP4, DPT, DPYD, DPYS, DPYSL2, DPYSL3, DR1, DRAP1, DRG1, DRG2, DSC1, DSC2, DSC3, DSG1, DSG2, DSP, DSTN, DYNC1H1, DYNC1I2, DYNC1LI1, DYNC1LI2, ECM1, ECM2, ECPAS, EDC4, EDIL3, EEA1, EEF1B2, EEF1D, EEF1G, EEF2, EEF2K, EFEMP1, EFEMP2, EFHD2, EFNB3, EFTUD2, EGFLAM, EGFR, EHBP1L1, EHD2, EHD4, EIF1AD, EIF2AK2, EIF2B1, EIF2B3, EIF2B4, EIF2B5, EIF2S1, EIF2S2, EIF2S3, EIF3A, EIF3B, EIF3D, EIF3E, EIF3F, EIF3G, EIF3H, EIF3I, EIF3J, EIF3K, EIF3L, EIF3M, EIF4A2, EIF4A3, EIF4B, EIF4E, EIF4G1, EIF4G2, EIF4G3, EIF4H, EIF5, EIF5B, EIF6, ELANE, ELOB, ELOC, ELP1, ELP2, EMB, EMD, EMILIN1, EMILIN2, EML2, EML3, EML4, ENG, ENO1, ENO2, ENO3, ENPP2, EPB41L2, EPB41L3, EPHA2, EPHX1, EPPK1, EPRS1, EPS15, EPS8, EPS8L1, EPS8L2, EPYC, ERAP1, ERLIN2, ERP44, ESD, ESM1, ESYT1, ETF1, ETFA, ETFB, EVPL, EXOSC6, EXOSC8, EXTL2, F10, F11, F11R, F12, F13A1, F13B, F2, F5, F7, F8, F9, FABP5, FAF1, FAH, FAM114A1, FAM120A, FAM20C, FAM234A, FAM3C, FAP, FAS, FASN, FAT1, FBL, FBLN1, FBLN2, FBLN5, FBLN7, FBN1, FBXW11, FCAMR, FCER1G, FCGBP, FCGR3A, FCGR3B, FCGRT, FCHO2, FCN1, FCN2, FCN3, FDPS, FEN1, FERMT2, FERMT3, FETUB, FGA, FGB, FGFR1, FGG, FGL2, FHAD1, FHIP2A, FHL1, FIS1, FKBP15, FKBP1A, FKBP4, FLG, FLG2, FLII, FLNA, FLNB, FLNC, FLOT1, FLOT2, FLRT2, FLRT3, FLT4, FMOD, FN1, FNBP1, FNDC1, FNTA, FOCAD, FRAS1, FSCN1, FST, FSTL1, FSTL3, FTH1, FTL, FUBP1, FUCA1, FUCA2, FYB1, FYCO1, G3BP1, G3BP2, G6PD, GAA, GAK, GAL3ST4, GALK1, GALNT15, GALNT2, GALNT5, GANAB, GAPDH, GAPVD1, GARS1, GART, GAS1, GAS6, GASK1B, GBA1, GBP1, GC, GCA, GCN1, GDA, GDI1, GDI2, GET3, GFPT1, GFPT2, GFUS, GGCT, GGH, GGT5, GIPC1, GIT1, GIT2, GLA, GLIPR2, GLO1, GLOD4, GLRX3, GLUL, GM2A, GMFB, GMFG, GMIP, GMPPA, GMPPB, GMPS, GNA11, GNA13, GNAI1, GNAI2, GNAI3, GNAQ, GNB1, GNB4, GNG12, GNG5, GNL1, GNPTG, GOLGA3, GOLIM4, GOLM1, GOLM2, GORASP2, GOT1, GP1BA, GP6, GPC1, GPC4, GPC6, GPI, GPLD1, GPN1, GPNMB, GPRC5A, GPRC5B, GPRC5C, GPS1, GPX1, GPX3, GRB2, GRHPR, GRIP1, GSDMA, GSDMD, GSDME, GSN, GSPT1, GSPT2, GSR, GSS, GSTM3, GSTO1, GSTP1, GYG1, GYS1, H1-0, H1-5, H4C1, H6PD, HABP2, HADHA, HADHB, HAL, HAPLN1, HAPLN3, HAS1, HBA1, HBD, HBS1L, HCK, HCLS1, HDAC6, HDGF, HDGFL2, HDLBP, HEBP1, HEBP2, HECTD1, HECTD3, HEG1, HEXA, HEXB, HEY1, HGFAC, HINT1, HK3, HLA-C, HLA-DPB1, HLA-DRB1, HLA-DRB3, HM13, HMCN1, HMGB1, HMGB2, HMGB3, HMGCS2, HMGN5, HNMT, HNRNPA2B1, HNRNPA3, HNRNPC, HNRNPD, HNRNPH3, HNRNPK, HNRNPM, HNRNPU, HNRNPUL2, HP, HPR, HPX, HRG, HRNR, HS1BP3, HSD17B10, HSD17B12, HSD17B4, HSP90AA1, HSP90AB1, HSP90B1, HSPA12A, HSPA13, HSPA2, HSPA4, HSPA5, HSPA8, HSPA9, HSPB1, HSPD1, HSPE1, HSPG2, HSPH1, HTATSF1, HTRA1, HTRA3, HTRA4, HUWE1, HYI, HYOU1, IARS1, ICAM1, ICAM2, ICOSLG, IDE, IDH1, IDS, IFI16, IFI30, IFIH1, IFIT1, IFIT3, IGF2R, IGFALS, IGFBP1, IGFBP2, IGFBP3, IGFBP4, IGFBP5, IGFBP6, IGFBP7, IGLL1, IGSF10, IGSF8, IKBKB, IL18, IL1RAP, IL36G, IL37, IL6ST, ILF2, ILK, IMMT, IMPA1, IMPA2, IMPDH2, INF2, INHBA, INHBC, INHBE, INPPL1, IPO4, IPO5, IPO7, IPO8, IPO9, IQGAP1, IQGAP2, IRF9, ISG15, ISLR, IST1, ITGA1, ITGA3, ITGA5, ITGAM, ITGAV, ITGB1, ITGB2, ITGB3, ITGB5, ITGB6, ITGBL1, ITIH1, ITIH2, ITIH3, ITIH4, ITIH5, ITLN1, ITM2B, IVL, JAK1, JCHAIN, JUP, KANK2, KATNAL2, KCNAB2, KCTD12, KHDRBS1, KHSRP, KIF5B, KIT, KLC1, KLK11, KLKB1, KNG1, KPLCE, KPNA1, KPNA3, KPNA4, KPNA6, KPNB1, KPRP, KRT10, KRT14, KRT16, KRT17, KRT18, KRT2, KRT23, KRT24, KRT25, KRT28, KRT3, KRT5, KRT6C, KRT7, KRT71, KRT72, KRT75, KRT76, KRT77, KRT78, KRT79, KRT8, KRT80, KRT84, KRT9, KTN1, L1CAM, LACRT, LAIR1, LAMA1, LAMA2, LAMA3, LAMA4, LAMA5, LAMB1, LAMB2, LAMC1, LAMC2, LAMC3, LAMP1, LAMP2, LANCL1, LAP3, LASP1, LBP, LBR, LCAT, LCN1, LCN15, LCN2, LCP1, LCP2, LDHA, LDHB, LEP, LFNG, LGALS1, LGALS3, LGALS3BP, LGALS7, LGI2, LILRB2, LIMA1, LIN7C, LMAN1, LMAN2, LMNA, LMNB1, LMNB2, LOC102723407, LORICRIN, LOX, LOXL2, LOXL4, LPA, LRBA, LRG1, LRIG3, LRP1, LRP2, LRRC47, LRRFIP1, LRRN4, LSAMP, LSM2, LSM3, LSM6, LSM8, LSP1, LSR, LTA4H, LTBP1, LTBP2, LTBP4, LTF, LUC7L2, LUC7L3, LUM, LXN, LYPLA1, LYVE1, LYZ, MACF1, MACROH2A1, MADCAM1, MAGED2, MAL2, MAMDC2, MAN1A1, MAN2A1, MAN2A2, MANBA, MANSC1, MAP1B, MAP1S, MAP4, MAP7, MAPK1, MAPK3, MAPRE1, MAPRE2, MARCKS, MARCKSL1, MARCO, MASP1, MASP2, MAT2A, MATN2, MATR3, MBL2, MCAM, MDH1, MDH2, ME1, ME2, MEAK7, MEDAG, MEGF8, MELTF, METAP2, MFAP2, MFAP4, MFAP5, MFGE8, MGAT1, MGAT5, MGP, MIA3, MIF, MINPP1, MLEC, MMP14, MMP19, MMP2, MMP23B, MMP9, MMRN1, MMRN2, MMS19, MNDA, MON1B, MPDZ, MPO, MPP1, MRC1, MRC2, MRGPRF, MRTO4, MSLN, MSN, MST1, MTA2, MTAP, MTHFD1, MTPN, MUC1, MUC16, MUC5AC, MUC5B, MUCL1, MVP, MX1, MXRA5, MXRA7, MYADM, MYH14, MYH7, MYH9, MYL6, MYLK, MYO18A, MYO1B, MYO1C, MYO1D, MYO1F, MYO9B, MYOF, MYRF, NADK, NAE1, NAGK, NAGLU, NAIP, NAMPT, NANS, NAP1L1, NAP1L4, NAPA, NAPRT, NASP, NAXE, NBL1, NCAM1, NCBP3, NCCRP1, NCF2, NCF4, NCK1, NCKAP1, NCKAP1L, NCSTN, NDRG1, NDRG2, NDUFS7, NECTIN2, NEDD8, NEGR1, NEK9, NEMF, NEO1, NEU1, NEU2, NFKB1, NFKB2, NHERF1, NIBAN1, NIBAN2, NID1, NID2, NIT2, NME1, NNMT, NOL3, NOLC1, NOP2, NOP56, NOP58, NOTCH3, NPL, NPM1, NPR1, NPTN, NPTX2, NPTXR, NQO2, NRBP1, NRCAM, NRDC, NRP1, NRP2, NSF, NSFL1C, NT5C2, NT5E, NTRK2, NTS, NUBP2, NUCB1, NUCB2, NUCKS1, NUCLEOLIN, NUDC, NUDCD2, NUDT5, NUMA1, NUTF2, NXN, OAF, OGA, OGFR, OGN, OIT3, OLA1, OLFM1, OLFM4, OLFML1, OLFML2B, OLFML3, OMD, OPTN, ORM1, ORM2, OS9, OSBP, OSBPL9, OSCAR, OSMR, OSTF1, OTUB1, OVGP1, OXSR1, P3H1, P4HA1, P4HA2, P4HB, PA2G4, PABPC4, PACS1, PACSIN2, PACSIN3, PADI2, PADI4, PAEP, PAFAH1B1, PAFAH1B2, PAICS, PAIP1, PAK2, PALM, PALS1, PAM, PANK4, PARK7, PARP1, PARP4, PARVA, PCBP1, PCBP2, PCDH12, PCDH18, PCDHB5, PCDHGC3, PCMT1, PCNA, PCOLCE, PCOLCE2, PCSK1N, PCSK5, PCSK9, PCYOX1, PCYT1A, PDAP1, PDCD10, PDCD4, PDCD5, PDCD6, PDCD6IP, PDCL3, PDGFC, PDGFD, PDGFRA, PDGFRB, PDGFRL, PDIA3, PDIA4, PDIA6, PDLIM1, PDLIM5, PDPN, PDXK, PEA15, PEBP1, PEBP4, PECAM1, PEF1, PELO, PEPD, PEX11B, PEX19, PFKL, PFKM, PFKP, PFN1, PFN2, PGAM1, PGD, PGK1, PGK2, PGLS, PGLYRP2, PGM1, PGM2, PGM3, PGRMC1, PHB1, PHB2, PHF21B, PHGDH, PI16, PI4KA, PICALM, PIGR, PIK3AP1, PIK3C3, PIK3IP1, PIP, PIP4K2A, PIP5K1C, PITHD1, PITPNB, PJA2, PKD1, PKDCC, PKHD1L1, PKM, PKN1, PKP1, PKP2, PKP3, PLA2G4A, PLA2G7, PLAT, PLBD1, PLCB1, PLCB2, PLCB3, PLCD1, PLD3, PLEC, PLEKHG3, PLEKHO2, PLG, PLIN1, PLIN3, PLIN4, PLOD1, PLOD2, PLP2, PLPBP, PLS3, PLSCR4, PLTP, PLXDC1, PLXDC2, PLXNB1, PLXNB2, PM20D1, PMEL, PML, PMM2, PMVK, PNP, PODN, PODXL, PODXL2, POF1B, POLE3, POLR2A, POLR2B, POLR2C, PON1, PON3, POSTN, PPA1, PPA2, PPIA, PPIB, PPIC, PPL, PPM1F, PPM1G, PPME1, PPP1CA, PPP1CB, PPP1R12A, PPP1R12C, PPP1R18, PPP1R2, PPP1R7, PPP1R9B, PPP2R1A, PPP2R2A, PPP4R1, PPP6C, PPP6R1, PPP6R2, PPP6R3, PRAP1, PRB1, PRB2, PRB3, PRB4, PRCP, PRDX1, PRDX2, PRDX4, PRDX5, PRDX6, PRELP, PREP, PREX1, PRG2, PRG4, PRH1, PRKAG1, PRKAR1A, PRKAR2A, PRKCSH, PRKDC, PRMT5, PRNP, PROB1, PROC, PROCR, PROM1, PROS1, PROZ, PRPF31, PRPF8, PRR4, PRRC1, PRSS23, PRSS3, PRSS8, PRTN3, PSAP, PSMA1, PSMA2, PSMA3, PSMA4, PSMA5, PSMA6, PSMA7, PSMB1, PSMB10, PSMB2, PSMB3, PSMB4, PSMB5, PSMB6, PSMB7, PSMB8, PSMB9, PSMC1, PSMC2, PSMC3, PSMC4, PSMC5, PSMC6, PSMD1, PSMD11, PSMD12, PSMD13, PSMD14, PSMD2, PSMD3, PSMD4, PSMD5, PSMD6, PSMD7, PSMD8, PSME1, PSME2, PSMF1, PTBP1, PTEN, PTGDS, PTGES3, PTGFRN, PTGIS, PTGR1, PTK7, PTMA, PTMS, PTP4A2, PTPN11, PTPN13, PTPN23, PTPN6, PTPRA, PTPRC, PTPRF, PTPRG, PTPRJ, PTPRQ, PTPRS, PTPRZ1, PTX3, PUF60, PURA, PURB, PVR, PXDN, PXN, PYCARD, PYGB, PYGL, PZP, QARS1, QSOX1, RAB10, RAB13, RAB14, RAB15, RAB18, RAB1B, RAB22A, RAB23, RAB27A, RAB31, RAB32, RAB34, RAB35, RAB3GAP1, RAB3GAP2, RAB43, RAB5A, RAB5B, RAB6A, RAB7A, RAB7B, RAB8A, RABGGTA, RABL6, RAC2, RACK1, RAD21, RAD23A, RALA, RALB, RALY, RAN, RANBP2, RANBP3, RANGAP1, RAP1A, RAP1GDS1, RARRES1, RARRES2, RARS1, RBBP7, RBM8A, RBP1, RBP4, RCC2, RCN1, RCN3, RCSD1, RDH11, RDX, REEP5, RELA, RELCH, RELN, REPS1, RETN, RFTN1, RHEB, RHOC, RHOG, RMDN3, RNASE1, RNASE4, RNF14, RNF213, RNH1, RNPEP, RO60, ROBO4, ROCK2, ROR1, ROR2, RP2, RPA2, RPL10A, RPL11, RPL12, RPL13, RPL14, RPL15, RPL17, RPL18, RPL18A, RPL19, RPL21, RPL22, RPL23, RPL23A, RPL24, RPL27, RPL27A, RPL28, RPL29, RPL3, RPL30, RPL31, RPL32, RPL34, RPL35, RPL35A, RPL36, RPL36A, RPL36AL, RPL37A, RPL38, RPL4, RPL5, RPL6, RPL7, RPL7A, RPL8, RPL9, RPLP0, RPLP1, RPLP2, RPN1, RPN2, RPS11, RPS12, RPS13, RPS14, RPS15, RPS15A, RPS16, RPS17, RPS18, RPS19, RPS2, RPS20, RPS23, RPS24, RPS25, RPS28, RPS3, RPS3A, RPS5, RPS6, RPS6KC1, RPS7, RPS8, RPS9, RPSA, RRAS, RRAS2, RRBP1, RRM2B, RSU1, RTCB, RTF1, RTN3, RTN4, RTN4RL2, RUNDC1, RUVBL1, RUVBL2, RWDD1, S100A10, S100A11, S100A12, S100A13, S100A14, S100A16, S100A2, S100A4, S100A6, S100A8, S100A9, S100P, SAA1, SAA2, SAA4, SAE1, SAFB, SAMHD1, SARNP, SARS1, SART3, SASH3, SBDS, SBSN, SCEL, SCFD1, SCG2, SCG5, SCGB1D1, SCGB1D2, SCGB2A1, SCGB2A2, SCPEP1, SCRN1, SCYL1, SDC1, SDC2, SDC4, SDCBP, SDCBP2, SDF4, SDR9C7, SEC16A, SEC22B, SEC23A, SEC23IP, SEC24C, SEC31A, SELENBP1, SELENOP, SELL, SELP, SELPLG, SEMA3B, SEMA4B, SEPTIN10, SEPTIN2, SEPTIN8, SEPTIN9, SERBP1, SERPINA1, SERPINA10, SERPINA11, SERPINA12, SERPINA3, SERPINA4, SERPINA5, SERPINA6, SERPINA7, SERPINB1, SERPINB10, SERPINB12, SERPINB2, SERPINB3, SERPINB4, SERPINB5, SERPINB7, SERPINB8, SERPINB9, SERPINC1, SERPIND1, SERPINE1, SERPINE2, SERPINF1, SERPINF2, SERPING1, SERPINH1, SETD7, SEZ6L2, SF3A1, SF3A2, SF3A3, SF3B1, SF3B2, SF3B3, SFN, SFPQ, SFRP1, SFRP4, SGSH, SGTA, SH3BGRL, SH3BGRL3, SH3BP4, SH3GLB1, SHBG, SIGLEC1, SIGLEC9, SIL1, SIPA1, SKAP2, SKP1, SLC16A1, SLC16A3, SLC1A5, SLC25A3, SLC28A3, SLC2A5, SLC30A1, SLC34A2, SLC38A10, SLC39A10, SLC3A2, SLC44A1, SLC44A2, SLC4A1, SLK, SLPI, SLTM, SMARCD2, SMC3, SMPD3, SMPDL3B, SMR3B, SNAP23, SNAP29, SNCA, SNCG, SND1, SNED1, SNRNP200, SNRNP70, SNRPD2, SNRPD3, SNRPF, SNX1, SNX17, SNX18, SNX2, SNX27, SNX3, SNX5, SNX6, SNX9, SOD1, SOD2, SOD3, SORL1, SPAG9, SPARC, SPARCL1, SPESP1, SPN, SPOCK1, SPOCK2, SPON1, SPON2, SPP1, SPP2, SPR, SPRR1A, SPRR3, SPTAN1, SPTBN1, SQOR, SQSTM1, SRGN, SRI, SRL, SRP19, SRP68, SRP72, SRP9, SRPK2, SRPX, SRPX2, SRRM1, SRRM2, SRRT, SRSF1, SRSF10, SRSF11, SRSF2, SRSF3, SRSF4, SRSF7, SSB, SSBP1, SSC5D, SSH3, SSR1, SSR4, SSRP1, ST3GAL1, ST3GAL4, ST3GAL6, ST6GALNAC1, ST8SIA4, STAB1, STAT1, STAT2, STAT3, STAU1, STC1, STC2, STEAP4, STIP1, STK10, STK24, STK26, STK4, STOM, STRAP, STRN, STRN3, STRN4, STT3A, STX12, STX2, STX4, STX7, STXBP1, STXBP2, STXBP3, STXBP5, SUB1, SUCO, SUGT1, SULF1, SULF2, SUPT16H, SUPT5H, SUSD5, SVEP1, SYAP1, SYK, SYPL1, TACC1, TAGLN, TAGLN2, TALDO1, TARDBP, TARS1, TBC1D10A, TBC1D17, TBC1D23, TBC1D2B, TBC1D5, TBC1D9B, TBCB, TBCD, TCOF1, TCP1, TERF2IP, TES, TEX54, TF, TFG, TFRC, TGFB1, TGFBI, TGFBR3, TGM1, TGM2, TGM3, TGM5, TGOLN2, THBS1, THBS2, THBS3, THBS4, THEMIS2, THRAP3, THY1, TIE1, TIMP1, TIMP2, TJP1, TJP2, TKFC, TKT, TLL1, TLN1, TM4SF1, TMED10, TMED2, TMED8, TMED9, TMEM132A, TMEM43, TMOD3, TMSB4X, TMX1, TNC, TNFAIP2, TNFAIP6, TNFAIP8, TNFSF13, TNNT3, TNPO1, TNXB, TOLLIP, TOM1, TOM1L2, TOP2B, TP53BP1, TPBG, TPD52L2, TPI1, TPM1, TPM2, TPM3, TPM4, TPP1, TPP2, TPST1, TRA2B, TRAFD1, TRAP1, TREM2, TREX2, TRH, TRIM26, TRIM28, TRIM29, TRIOBP, TRIP10, TSG101, TSKU, TSN, TSPAN4, TSPO, TTC1, TTC19, TTR, TUBA4B, TUBB3, TUBB4A, TUFM, TUT7, TXN, TXNDC15, TXNDC17, TXNDC5, TXNIP, TXNL1, TXNRD1, TYMP, U2AF2, UBA1, UBA2, UBA5, UBA6, UBE2H, UBE2K, UBE2M, UBE2O, UBE2R2, UBE2V1, UBE2Z, UBE3C, UBQLN2, UBR4, UBXN1, UBXN6, UCHL1, UCHL3, UFL1, UFM1, UGDH, UGGT1, UGP2, UNC45A, UPF1, UPF2, UPK1B, UPK3B, URI1, USO1, USP10, USP14, USP15, USP47, USP5, USP7, VAMP8, VAPA, VARS1, VASN, VASP, VAT1, VCAM1, VCAN, VCL, VCP, VDAC1, VDAC2, VDAC3, VEGFC, VGF, VMO1, VPS11, VPS13C, VPS16, VPS18, VPS26A, VPS26B, VPS29, VPS35, VPS41, VPS4B, VPS52, VSIG4, VTA1, VTN, VWA1, VWC2, VWF, WARS1, WAS, WASF2, WASHC3, WASHC4, WASHC5, WASL, WBP11, WDR1, WDR13, WDR37, WDR44, WDR77, WDR81, WDR91, WFDC2, WIPF1, WNK1, XPNPEP1, XPO1, XPO7, XRCC4, XRCC5, XRCC6, XYLT1, YAP1, YBX3, YES1, YKT6, YOD1, YTHDF3, YWHAB, YWHAE, YWHAG, YWHAH, YWHAQ, YWHAZ, ZBTB20, ZC3HAV1, ZFP36L1, ZG16B, ZNF185, ZNF428, ZNF518A, ZNF550, ZNF622, ZNRD2, ZPR1, ZRANB2, ZYX, ZZEF1
Column: NA-OLF-D6NA00031B-s002.xlsx-Table_S5_Human_Ascites-Genes; NA-008-D6NA00031B-s002.xlsx-Table_S5_Human_Ascites-Genes

Paper: PMC13334448
